Paper: PMC7125174
Source: Rummagene, which extracts columns of genes from supplementary tables. Genes are given as human symbols even where the study used another organism, and not in the table's order.

Column: 41598_2020_Article_62244.nxml--Gene
Caption: the genes associated with the 594 HLA-binding peptides in patient TNBC#2 and the homotypic HLA-A***1**  Top 20 immunogenic CTL peptide candidates with scores were generated from a prediction tool, NetMHCLDHAPRKDCPSMD14LDHBAURKBBCAP31RPL24EIF3HNDUFA11C3
Genes (10): DHCR7 DYNLRB1 EIF4A1 NDUFC2 PRKDC PSMD14 ROPN1B TCP1 TOMM5 TUBB

Column: 41598_2020_Article_62244.nxml--Gene_1
Genes (10): AURKB BCAP31 C3 EIF3H LDHA LDHB NDUFA11 PRKDC PSMD14 RPL24
